Paper: PMC10794426
Gene lists read by software from the paper's tables and supplementary files (Rummagene). Names were converted to human gene symbols, whatever the organism studied; row order is not kept.

Column: 262_2023_3594_MOESM1_ESM.pdf-0-Antigen
Genes (14): CCR7, B3GAT1, PDCD1LG2, CD27, PTPRC, CD58, CD274, CD86, THY1, CD80, ICAM1, CD28, CD4, KLRG1
